Source: Rummagene, which extracts columns of genes from supplementary tables. Genes are given as human symbols even where the study used another organism, and not in the table's order.

Genes (118): ARF6, ERBB2, ANAPC1, SNRPA1, TSC2, TYR, CD82, TAC1, NEUROD1, IL1RAP, FTL, DOK1, BLZF1, MRPL15, LDHA, RPS10, EPCAM, MEF2A, NANOG, TRIOBP, CTSB, PLCB4, GTF2I, RPL28, CYC1, MTDH, BIRC5, EEF1A1, KRT14, RBM10, MRPS30, BDKRB2, CASC3, ABCC9, HLA-DQA1, CSTB, PKN2, UCHL1, ADCYAP1, FTH1, USF1, ADAM10, RHO, FZD5, DUSP1, DCT, MRPL4, CXCL13, ADRA1B, ALDH9A1, CASP7, DICER1, AP2S1, FGFR3, SFN, TPP2, DTX3L, TLR5, HRNR, CUL4A, PRPF3, FIBP, CD47, HTR7, PSMC5, POLR2K, CHEK2, S1PR2, SF3B4, CYP19A1, RANBP1, PSMD2, TGFBR1, CCKBR, FGF9, CDC42, DOK7, PIGR, GATA4, ITGB7, HOXC6, IVL, HDC, BARD1, DMRT1, GPBAR1, SF3A2, POU4F1, ABCB1, MRPL21, RIPK1, GSTP1, FAM162A, RAB13, ADH1A, IGF1R, ABCB11, FRS2, ITGB1, KISS1R, HEXA, BID, FGFR2, ABCB5, ELK1, CP, SDHA, CD24, POSTN, CACNB2, TRPC5, TSG101, CDC23, RPL26L1, NOC2L, PIK3R5, ENPP1, CYP11A1
Column: 41598_2022_26894_MOESM1_ESM.xls-supplemental_table_1-121_exosome-associated_genes
Caption: patients were downloaded from TCGA (http://cancergenome.nih.gov/). The conditions of eligible samples were as follows: (**1**)  Supplementary Table 1

Genes (120): ADH1A, SF3A2, DUSP1, RBM10, IVL, LDHA, TSC2, FIBP, FTH1, TAC1, CUL4A, BLZF1, SF3B4, RANBP1, POLR2K, HOXC6, FAM162A, CXCL13, TPP2, PRPF3, ADAM10, PIK3R5, RPS10, MRPL15, HLA-DQA1, NOC2L, BDKRB2, ABCC9, RIPK1, MEF2A, ITGB7, IGF1R, HTR7, MTDH, EDIL3, CACNB2, DICER1, PSMD2, SDHA, CASC3, ERBB2, RHO, HRNR, RAB13, TYR, NANOG, IL1RAP, POU4F1, HEXA, CDC23, NEUROD1, CP, FGFR3, GSTP1, KISS1R, ENPP1, CD82, CCKBR, PLCB4, GPBAR1, DMRT1, ELK1, CYP19A1, TSG101, ADRA1B, MRPL4, MRPL21, PIGR, AP2S1, HDC, CSTB, FTL, CASP7, SFN, GATA4, ALDH9A1, CD24, CTSB, BARD1, FGFR2, ABCB11, FZD5, ANAPC1, PSMC5, CHEK2, ADCYAP1, DTX3L, PLAU, TRPC5, RPL26L1, TRIOBP, UCHL1, USF1, EEF1A1, ARF6, RPL28, FRS2, KRT14, DOK7, CYP11A1, CDC42, BIRC5, EPCAM, MRPS30, GTF2I, ABCB1, FGF9, DOK1, DCT, PKN2, ITGB1, TGFBR1, TLR5, S1PR2, CD47, ABCB5, SNRPA1, CYC1, BID, POSTN
Column: 41598_2022_26894_MOESM1_ESM.xls-supplemental_table_1-Unnamed_5
Caption: patients were downloaded from TCGA (http://cancergenome.nih.gov/). The conditions of eligible samples were as follows: (**1**)  Supplementary Table 1

Genes (92): MRPS30, DCT, CDC23, IVL, DOK1, CASC3, GPBAR1, SF3B4, ADAM10, ABCB1, TSC2, USF1, ABCC9, POSTN, AP2S1, DMRT1, S1PR2, RPL26L1, HOXC6, BIRC5, EEF1A1, HTR7, MEF2A, GSTP1, CCKBR, HLA-DQA1, CACNB2, FGF9, PSMC5, LDHA, POU4F1, SNRPA1, SFN, ANAPC1, ABCB5, DTX3L, POLR2K, TRPC5, HDC, BARD1, MRPL4, TAC1, BLZF1, TYR, ARF6, RPS10, CD82, CYP19A1, NANOG, EPCAM, HRNR, CUL4A, TSG101, PKN2, ABCB11, MRPL15, GATA4, RPL28, FRS2, ADCYAP1, DUSP1, CD24, ADH1A, ITGB7, RANBP1, MTDH, CHEK2, TPP2, UCHL1, SDHA, CYP11A1, PIGR, GTF2I, RAB13, CSTB, CYC1, PIK3R5, ITGB1, SF3A2, NOC2L, RBM10, PSMD2, FIBP, NEUROD1, FTL, CTSB, IL1RAP, ELK1, ERBB2, BID, FGFR2, IGF1R
Column: 41598_2022_26894_MOESM2_ESM.xls-supplemental_table_2-Exosome-related_lncRNAs
Caption: Initially, a total of 3158 lncRNAs were obtained by analyzing the RNA-seq data of 8**2**  Supplementary Table 2

Paper: PMC9789946
